Source: Rummagene, which extracts columns of genes from supplementary tables. Genes are given as human symbols even where the study used another organism, and not in the table's order.

Genes (23): HDAC4, JUN, TLR4, FOS, PTGS2, HDAC2, AKT1, CXCL8, EGFR, IL1B, CYP1A1, MAPK14, RELA, MAPK8, PPARG, NFKB1, IL6, CASP3, IL2, MAPK1, NFE2L2, HDAC1, GSK3B
Column: 41598_2025_Article_10851.nxml-Table_2-Target

Genes (22): CYP27B1, HDAC3, GPBAR1, HPGD, CYP3A4, TLR9, HCAR2, CYP2D6, CYP1A2, NR1H4, IGFBP6, HCAR3, RORA, HDAC9, AHR, G6PD, CTSD, HDAC5, HDAC11, HDAC7, CDK6, NOX1
Column: 41598_2025_Article_10851.nxml-Table_2-Target_1

Paper: PMC12263864
